Paper: PMC4464657
Gene lists read by software from the paper's tables and supplementary files (Rummagene). Names were converted to human gene symbols, whatever the organism studied; row order is not kept.

Column: pone.0127903.s003.docx-0-Ensembl_Gene_ID; pone.0127903.s003.docx-0-Gene_name
Caption: genomic region. Actually, there exists a single gene among the 36 genes—excluding the ACTC1 gene–(**S1 Table**)  Summary of the 37 encoding genes included in the genomic interval inherited in all affected individuals.(DOCX)  Click here for additional data file
Genes (36): MTMR10, GREM1, GOLGA8A, SCG5, PGBD4, EMC4, FMN1, GOLGA8B, RASGRP1, DPH6, CHRM5, NOP10, LPCAT4, GOLGA8K, GJD2, ARHGAP11A, KLF13, CDIN1, KATNBL1, TMCO5A, NUTM1, MEIS2, TRPM1, GOLGA8N, ZNF770, ACTC1, AQR, CHRNA7, AVEN, GOLGA8O, SPRED1, RYR3, OTUD7A, EMC7, TSLIG3B, SLC12A6
